Source: Rummagene, which extracts columns of genes from supplementary tables. Genes are given as human symbols even where the study used another organism, and not in the table's order.

Genes (24): CSF1, RDX, STRIP2, CMSS1, SFMBT2, ATP5MK, SUOX, ZNF808, FBXL8, HOPX, ULK1, LSM14B, TESPA1, HTATSF1, ACSL4, EIF4EBP1, LPL, XCL2, SLA, TWF2, KIAA0586, EIF1AD, HILPDA, TNIP3
Column: 41467_2021_22975_MOESM7_ESM.xlsx-4_Genesets_used-Unnamed_253
Caption: the core eTreg cell genes, including BATF, CCND2, CCR8, TNFRSF18, and VDR, (Supplementary Data **4**)  Supplementary Data 4

Genes (23): KDM2B, RASSF6, C3AR1, SYT11, U2AF1, IDH3A, LRRC8B, FCGR2A, RFC2, SWAP70, ARHGAP24, ABI2, LAMP2, NCALD, ZDHHC23, LYNX1, DUSP8, CD226, ZSCAN23, ZNF354C, CCDC71, NLE1, DRC12
Column: 41467_2021_22975_MOESM7_ESM.xlsx-4_Genesets_used-Unnamed_254
Caption: the core eTreg cell genes, including BATF, CCND2, CCR8, TNFRSF18, and VDR, (Supplementary Data **4**)  Supplementary Data 4

Genes (24): ETV3, IDI1, TADA3, VCF1, HPSE, MCM4, EXD2, ANKS1B, HES4, MYBBP1A, RIPK2, CRIPTO, TCF19, SMOX, RNF213, EBNA1BP2, RGS16, VPS37B, FANCL, CMC2, EXOSC7, NUB1, MAP3K13, LTV1
Column: 41467_2021_22975_MOESM7_ESM.xlsx-4_Genesets_used-Unnamed_255
Caption: the core eTreg cell genes, including BATF, CCND2, CCR8, TNFRSF18, and VDR, (Supplementary Data **4**)  Supplementary Data 4

Genes (22): SCYL3, ACTA2, NDUFAB1, ANAPC11, MCF2L2, RAD51, MAU2, RPN1, PLSCR1, RPS27L, BCL9L, LYVE1, IFNGR2, TCHP, TBC1D8, ANKRD49, DYRK3, ARHGAP11B, PIGA, KIF18B, GFI1, SNX16
Column: 41467_2021_22975_MOESM7_ESM.xlsx-4_Genesets_used-Unnamed_256
Caption: the core eTreg cell genes, including BATF, CCND2, CCR8, TNFRSF18, and VDR, (Supplementary Data **4**)  Supplementary Data 4

Genes (22): EVI5, STAMBP, ZNF550, AUTS2, SLC44A2, TEP1, APBB1IP, TDRD3, MEPCE, RPS15, ACOT9, MAFF, ASF1B, MECP2, IKBIP, TMEM106A, TP53BP2, PRMT3, TCHP, PDCD1, COX17, PRMT1
Column: 41467_2021_22975_MOESM7_ESM.xlsx-4_Genesets_used-Unnamed_257
Caption: the core eTreg cell genes, including BATF, CCND2, CCR8, TNFRSF18, and VDR, (Supplementary Data **4**)  Supplementary Data 4

Genes (22): RPS4Y1, TFRC, PLEKHM3, GNG12, ZBTB37, ZFAND2A, RHOB, H1-0, IKZF4, SMG9, DHFR2, IDI1, TIAM1, SEC16B, HVCN1, MAGI1, ACP5, UBE2V1, OSM, BEND4, NTNG2, SQSTM1
Column: 41467_2021_22975_MOESM7_ESM.xlsx-4_Genesets_used-Unnamed_258
Caption: the core eTreg cell genes, including BATF, CCND2, CCR8, TNFRSF18, and VDR, (Supplementary Data **4**)  Supplementary Data 4

Genes (25): CASP3, KIF20B, HSPD1, SLC38A9, PPCDC, TBCB, IL1R1, SETD7, PSMB4, GALM, MAK, RRAS2, NAPEPLD, THADA, KCNMB4, KCTD21, RPSA, SLFN12, MEGF11, FCRL3, PLEKHG3, LAT2, TMT1A, UBL3, TICRR
Column: 41467_2021_22975_MOESM7_ESM.xlsx-4_Genesets_used-Unnamed_259
Caption: the core eTreg cell genes, including BATF, CCND2, CCR8, TNFRSF18, and VDR, (Supplementary Data **4**)  Supplementary Data 4

Genes (22): PARPBP, EEIG1, MAP4, SORL1, CAP1, ADAM9, FAM135A, CST7, RTCA, HSPH1, ZFP92, CSRNP1, PPP2R5A, MERTK, EZH2, TSPAN14, KATNAL1, TIGIT, PCTP, ANXA1, BABAM2, IL2RA
Column: 41467_2021_22975_MOESM7_ESM.xlsx-4_Genesets_used-Unnamed_260
Caption: the core eTreg cell genes, including BATF, CCND2, CCR8, TNFRSF18, and VDR, (Supplementary Data **4**)  Supplementary Data 4

Genes (21): MAPK8, BTN3A2, S100P, IL32, PSMB3, PSMC2, APOC1, LPXN, IFITM3, SLC60A1, COX8A, RCSD1, MED12L, SNX8, TM9SF2, IRF5, TIMD4, ZNF471, MLH1, COX17, RERE
Column: 41467_2021_22975_MOESM7_ESM.xlsx-4_Genesets_used-Unnamed_261
Caption: the core eTreg cell genes, including BATF, CCND2, CCR8, TNFRSF18, and VDR, (Supplementary Data **4**)  Supplementary Data 4

Genes (22): IL4R, CAPRIN2, MFSD6, ITK, FYCO1, TMA16, MGP, GIMAP7, PLK2, TRNT1, TBC1D26, APLP2, CNTLN, ARPC1B, IL3RA, ZNF506, UTRN, AFAP1, TLDC2, MAGEH1, SIGLEC14, SAE1
Column: 41467_2021_22975_MOESM7_ESM.xlsx-4_Genesets_used-Unnamed_262
Caption: the core eTreg cell genes, including BATF, CCND2, CCR8, TNFRSF18, and VDR, (Supplementary Data **4**)  Supplementary Data 4

Genes (21): APOOL, ZNF816, TMEM140, ZFP69, H1-0, PLXNB2, ILDR1, IMMT, TBC1D28, POLR1A, SAR1B, ATP11B, CD79A, TNFRSF9, TMEM169, GFOD1, GUCA1B, MBOAT2, ARPP19, GABARAPL1, TRIB1
Column: 41467_2021_22975_MOESM7_ESM.xlsx-4_Genesets_used-Unnamed_263
Caption: the core eTreg cell genes, including BATF, CCND2, CCR8, TNFRSF18, and VDR, (Supplementary Data **4**)  Supplementary Data 4

Genes (24): MMP10, TMPRSS6, ATG9B, MDFIC, DDX24, NFKBIE, ZDHHC15, IRF5, CHURC1, BPNT2, SELL, MORC2, AEBP2, NFYB, RASGRP4, EEF1AKMT1, ZNF239, TMEM244, VSIG10, PTTG1, PARK7, TMEM184C, PCGF1, SCAMP4
Column: 41467_2021_22975_MOESM7_ESM.xlsx-4_Genesets_used-Unnamed_264
Caption: the core eTreg cell genes, including BATF, CCND2, CCR8, TNFRSF18, and VDR, (Supplementary Data **4**)  Supplementary Data 4

Genes (20): GGH, TMOD1, IRAK2, UROS, IMPDH2, DSEL, TNFRSF13B, LRP12, ADCY9, CFAP36, NAGA, CKAP2, DTHD1, LMCD1, SCD, STT3B, DOLPP1, ZNF473, MED13, SAYSD1
Column: 41467_2021_22975_MOESM7_ESM.xlsx-4_Genesets_used-Unnamed_265
Caption: the core eTreg cell genes, including BATF, CCND2, CCR8, TNFRSF18, and VDR, (Supplementary Data **4**)  Supplementary Data 4

Genes (23): TMPRSS3, IL33R, CKS1B, ADD1, MAD2L1, ZFP14, CD83, AGPAT5, COL11A2, ATP6V1C2, MED25, NEK2, NTRK2, F2R, INO80, MAFG, SPATA20, ZC3HAV1L, ADAT2, MROH2A, SEC11C, TNFRSF19, SP100
Column: 41467_2021_22975_MOESM7_ESM.xlsx-4_Genesets_used-Unnamed_266
Caption: the core eTreg cell genes, including BATF, CCND2, CCR8, TNFRSF18, and VDR, (Supplementary Data **4**)  Supplementary Data 4

Genes (23): MRPL41, FAM111B, MED28, BICD1, SLC3A2, LIMS1, TMPRSS6, IFIT2, MARCKS, OAS3, TNFRSF8, SEC22C, ITPRIP, INPP4B, TNFRSF1A, MGAT5, IL12RB2, ATM, B4GALNT1, CENPO, ENDOD1, KIAA1671, MRPL35
Column: 41467_2021_22975_MOESM7_ESM.xlsx-4_Genesets_used-Unnamed_267
Caption: the core eTreg cell genes, including BATF, CCND2, CCR8, TNFRSF18, and VDR, (Supplementary Data **4**)  Supplementary Data 4

Genes (22): TNFRSF18, CEP44, KIF18A, SDC3, PAPSS1, PON3, MFSD2A, TMEM229B, TNFRSF9, HERC3, TMEM123, IL12RB1, SRC, SCGB1A1, INTS7, GTF3C6, VGLL4, RBM48, NEMP2, HDAC9, SEC61B, SLC15A3
Column: 41467_2021_22975_MOESM7_ESM.xlsx-4_Genesets_used-Unnamed_268
Caption: the core eTreg cell genes, including BATF, CCND2, CCR8, TNFRSF18, and VDR, (Supplementary Data **4**)  Supplementary Data 4

Genes (20): LAG3, TNFRSF4, SERPINB1, MSR1, MIER1, H3C4, KLHL22, HLA-DRB1, MGAT1, IPO4, MTR, NDUFA12, SERPING1, TNIP3, MATK, KANK2, COMMD9, PLOD2, ZFP1, ICA1
Column: 41467_2021_22975_MOESM7_ESM.xlsx-4_Genesets_used-Unnamed_269
Caption: the core eTreg cell genes, including BATF, CCND2, CCR8, TNFRSF18, and VDR, (Supplementary Data **4**)  Supplementary Data 4

Genes (18): MYH8, TNFRSF8, SERPINH1, CKS2, ATP9A, TLR2, SGCB, EPOP, TOP2A, DUSP16, IRF4, RAD54B, SPATS2L, FANCI, MYL10, JAZF1, TMEM229B, GSTO1
Column: 41467_2021_22975_MOESM7_ESM.xlsx-4_Genesets_used-Unnamed_270
Caption: the core eTreg cell genes, including BATF, CCND2, CCR8, TNFRSF18, and VDR, (Supplementary Data **4**)  Supplementary Data 4

Genes (21): POLA1, MYO16, MLLT3, SLC25A13, ENPP1, ACADSB, ITGA3, ACTN1, FABP5, HPGDS, SEPSECS, TNFRSF9, SYCN, PHPT1, SGK1, SRA1, FADS1, ATP11B, BRCA1, TOR4A, SLC66A3
Column: 41467_2021_22975_MOESM7_ESM.xlsx-4_Genesets_used-Unnamed_271
Caption: the core eTreg cell genes, including BATF, CCND2, CCR8, TNFRSF18, and VDR, (Supplementary Data **4**)  Supplementary Data 4

Genes (19): SRGAP3, MMP11, PRKRA, CDCA7L, SERPINB9, ACSL4, TOX, JPT1, LGALS4, MPZL1, PTPN18, KDM5B, CCDC22, TOR4A, LATS2, ITGA4, MYOF, SH2D2A, FYCO1
Column: 41467_2021_22975_MOESM7_ESM.xlsx-4_Genesets_used-Unnamed_272
Caption: the core eTreg cell genes, including BATF, CCND2, CCR8, TNFRSF18, and VDR, (Supplementary Data **4**)  Supplementary Data 4

Genes (16): LEPR, SH3BGRL3, USP22, NSF, SNIP1, MDFIC, CRIM1, TOX2, ZNF518B, SNX24, ZKSCAN5, ITGAM, PMS1, C2CD4A, DDX28, LMBRD1
Column: 41467_2021_22975_MOESM7_ESM.xlsx-4_Genesets_used-Unnamed_273
Caption: the core eTreg cell genes, including BATF, CCND2, CCR8, TNFRSF18, and VDR, (Supplementary Data **4**)  Supplementary Data 4

Genes (20): RPS19, AMIGO2, CCND2, HSH2D, BTN2A2, ITGB1BP1, ST14, KLK1, SLC43A3, GID4, TPP1, LFNG, AP2M1, NOCT, SH3GLB1, NAALAD2, TPI1, PDIA6, TP73, ALPK2
Column: 41467_2021_22975_MOESM7_ESM.xlsx-4_Genesets_used-Unnamed_274
Caption: the core eTreg cell genes, including BATF, CCND2, CCR8, TNFRSF18, and VDR, (Supplementary Data **4**)  Supplementary Data 4

Genes (19): DLG5, WSB1, HLA-DQA1, KCTD18, ERO1B, THAP12, TRPC4AP, TPMT, ITM2C, TNFRSF4, KLF14, DYNC1I2, TPX2, GLUL, SKA1, SLC4A7, CDCA7, ARL10, FUCA2
Column: 41467_2021_22975_MOESM7_ESM.xlsx-4_Genesets_used-Unnamed_275
Caption: the core eTreg cell genes, including BATF, CCND2, CCR8, TNFRSF18, and VDR, (Supplementary Data **4**)  Supplementary Data 4

Genes (18): KSR1, SMS, SKA3, NADK, GOLGA8A, NSD2, TPP1, CAPG, CASP4, SLC37A1, JAKMIP1, TTL, ACSM3, LAPTM4B, EPS8, TRIB1, TMEM242, TSPYL2
Column: 41467_2021_22975_MOESM7_ESM.xlsx-4_Genesets_used-Unnamed_276
Caption: the core eTreg cell genes, including BATF, CCND2, CCR8, TNFRSF18, and VDR, (Supplementary Data **4**)  Supplementary Data 4

Genes (20): STAC2, KDM2B, BAG3, IL4R, TPM1, RAB10, CDK14, COX5A, KAT2B, RAPGEF6, PXN, XPNPEP3, SLC25A10, CSTF3, ADAM19, NCAM2, TRPV6, MAP3K5, MGA, TPX2
Column: 41467_2021_22975_MOESM7_ESM.xlsx-4_Genesets_used-Unnamed_277
Caption: the core eTreg cell genes, including BATF, CCND2, CCR8, TNFRSF18, and VDR, (Supplementary Data **4**)  Supplementary Data 4

Genes (21): TRAF3, TSHR, STMN1, ZBP1, KATNBL1, TBC1D8, CDK6, ANXA4, CARD6, PDGFA, IL21R, TNFRSF8, XRCC2, SETBP1, NRP1, LITAF, NEK5, SLC25A4, TULP4, TEX14, GPA33
Column: 41467_2021_22975_MOESM7_ESM.xlsx-4_Genesets_used-Unnamed_278
Caption: the core eTreg cell genes, including BATF, CCND2, CCR8, TNFRSF18, and VDR, (Supplementary Data **4**)  Supplementary Data 4

Genes (19): STIP1, FAM185A, KAT2B, JMY, LIMA1, C2CD4B, ZNF546, UTP25, TTC22, PFKFB3, TWSG1, PLXNA1, SLC25A5, TNFAIP2, PPP1R16B, GSTM1, ZNF81, TRIB1, NELL1
Column: 41467_2021_22975_MOESM7_ESM.xlsx-4_Genesets_used-Unnamed_279
Caption: the core eTreg cell genes, including BATF, CCND2, CCR8, TNFRSF18, and VDR, (Supplementary Data **4**)  Supplementary Data 4

Genes (22): TRIM16, TBX21, GPCPD1, ZC3H6, CDS2, VPS26C, KEAP1, NFIA, TMEM154, SGTB, CAPN3, ITPRIPL2, TTN, TRIM36, SLC30A5, UXS1, DMBT1, TIGIT, ZNF337, MEF2C, CTNNA1, MAGI1
Column: 41467_2021_22975_MOESM7_ESM.xlsx-4_Genesets_used-Unnamed_280
Caption: the core eTreg cell genes, including BATF, CCND2, CCR8, TNFRSF18, and VDR, (Supplementary Data **4**)  Supplementary Data 4

Genes (20): TYMS, NCOA3, MUC2, PIP4K2A, ATP1A4, VANGL1, TSPAN17, AGFG1, EIF4E3, UBASH3B, KIAA0040, ABCA5, CAMK2G, RASSF10, DAB2, ATOSB, SLC35F3, NLGN4Y, TBC1D1, ZNF281
Column: 41467_2021_22975_MOESM7_ESM.xlsx-4_Genesets_used-Unnamed_281
Caption: the core eTreg cell genes, including BATF, CCND2, CCR8, TNFRSF18, and VDR, (Supplementary Data **4**)  Supplementary Data 4

Genes (20): CPSF3, SLC75A1, BLVRA, NR4A2, TRAF6, TMEM120B, NME9, CCDC50, KLF11, CDIP1, CDKN2D, C5orf34, TSPAN5, CEACAM1, EPCAM, SLC39A6, TASOR2, TM7SF3, HLA-DRB5, UBALD1
Column: 41467_2021_22975_MOESM7_ESM.xlsx-4_Genesets_used-Unnamed_282
Caption: the core eTreg cell genes, including BATF, CCND2, CCR8, TNFRSF18, and VDR, (Supplementary Data **4**)  Supplementary Data 4

Genes (21): NR2C2, BCL2L10, NSMCE3, SDC4, CXADR, ST6GALNAC6, KLF8, PIM3, CD40LG, PTGIR, CTLA4, NOL4, TPH1, SLC4A2, RAPGEF6, UTS2, SAMD3, TCF7L2, TST, TAFA2, SLC23A3
Column: 41467_2021_22975_MOESM7_ESM.xlsx-4_Genesets_used-Unnamed_283
Caption: the core eTreg cell genes, including BATF, CCND2, CCR8, TNFRSF18, and VDR, (Supplementary Data **4**)  Supplementary Data 4

Genes (23): RRM2, ECI2, ITGA1, SAMSN1, TTBK1, MIIP, DENND2D, NOVA2, CD7, IRF2BP2, VSIG10L, INO80D, CRLF2, VANGL1, CARD11, MRPS10, PSAP, WDR31, USP46, SRM, SMARCB1, KLHL15, CHD2
Column: 41467_2021_22975_MOESM7_ESM.xlsx-4_Genesets_used-Unnamed_284
Caption: the core eTreg cell genes, including BATF, CCND2, CCR8, TNFRSF18, and VDR, (Supplementary Data **4**)  Supplementary Data 4

Genes (20): ZBTB33, TTC22, NPHP1, INPP5F, TNIP1, NAV2, CCL23, SLC16A1, COX15, KLHL42, COPS6, KNL1, VAV3, UBL3, IKZF2, FES, SMC2, CBX7, KIF1B, TTBK1
Column: 41467_2021_22975_MOESM7_ESM.xlsx-4_Genesets_used-Unnamed_285
Caption: the core eTreg cell genes, including BATF, CCND2, CCR8, TNFRSF18, and VDR, (Supplementary Data **4**)  Supplementary Data 4

Genes (19): SMCO4, TRIP10, PSMD4, VSIG4, NR3C2, HSPA1L, GABARAPL1, CCL1, LASP1, MMP3, TWIST1, TCAIM, MR1, PGGHG, ANXA2, GM2A, METTL27, KNOP1, SEC14L6
Column: 41467_2021_22975_MOESM7_ESM.xlsx-4_Genesets_used-Unnamed_286
Caption: the core eTreg cell genes, including BATF, CCND2, CCR8, TNFRSF18, and VDR, (Supplementary Data **4**)  Supplementary Data 4

Genes (21): CARD16, WSCD2, UBA1, SGO2, FAM110A, SAP130, FOXK1, PTPRK, CYFIP1, RBBP8, NUP98, FZD7, FUT8, BLMH, SNAP47, LNPEP, KAT8, USP51, TET1, NRG1, KPNA2
Column: 41467_2021_22975_MOESM7_ESM.xlsx-4_Genesets_used-Unnamed_287
Caption: the core eTreg cell genes, including BATF, CCND2, CCR8, TNFRSF18, and VDR, (Supplementary Data **4**)  Supplementary Data 4

Genes (22): RYK, TRIB3, UXS1, NRXN2, XKRX, IRF5, SLC48A1, KAT7, MIDEAS, IRF9, SDHAF1, FPGS, LARP4, PLPP5, MRPL39, OAT, SYT11, ZG16, IL22, SND1, MTMR10, LIMS3
Column: 41467_2021_22975_MOESM7_ESM.xlsx-4_Genesets_used-Unnamed_288
Caption: the core eTreg cell genes, including BATF, CCND2, CCR8, TNFRSF18, and VDR, (Supplementary Data **4**)  Supplementary Data 4

Genes (22): SYTL2, SNX10, PKNOX1, LACC1, ZBED8, MRPS5, PARPBP, TCN2, RNF170, LAMTOR2, XYLB, OAZ3, ZNF160, BABAM2, MPP7, ERN1, VANGL1, LARS1, GMNN, CDHR5, TARS2, BATF
Column: 41467_2021_22975_MOESM7_ESM.xlsx-4_Genesets_used-Unnamed_289
Caption: the core eTreg cell genes, including BATF, CCND2, CCR8, TNFRSF18, and VDR, (Supplementary Data **4**)  Supplementary Data 4

Genes (18): MSI2, GSTO1, LAYN, BCL2L1, YPEL2, TMEM71, SNX14, MAPDA, STRA6, DBT, SRA1, ZNF398, IGFBP4, BACH1, ITGB1, MAP6, VDR, NDC80
Column: 41467_2021_22975_MOESM7_ESM.xlsx-4_Genesets_used-Unnamed_290
Caption: the core eTreg cell genes, including BATF, CCND2, CCR8, TNFRSF18, and VDR, (Supplementary Data **4**)  Supplementary Data 4

Genes (22): NDUFB8, DISP1, GTF2I, SOCS1, TXK, VWA5A, E2F2, TTC3, LCP2, OPALIN, BMAL1, CD109, COL4A5, RGS12, KIF2C, BICDL1, LRPAP1, MAP6, DNAJB1, ZBP1, KBTBD4, MTTP
Column: 41467_2021_22975_MOESM7_ESM.xlsx-4_Genesets_used-Unnamed_291
Caption: the core eTreg cell genes, including BATF, CCND2, CCR8, TNFRSF18, and VDR, (Supplementary Data **4**)  Supplementary Data 4

Genes (20): RAB11FIP1, LIMS3, TANK, PTPRN, ADAM10, WDHD1, WDFY2, CDH1, LDHA, PRKD3, PDE3B, AFG2B, CAVIN4, BRPF1, CXCR6, OR2M4, ZBTB32, ARHGEF5, STARD7, SOCS2
Column: 41467_2021_22975_MOESM7_ESM.xlsx-4_Genesets_used-Unnamed_292
Caption: the core eTreg cell genes, including BATF, CCND2, CCR8, TNFRSF18, and VDR, (Supplementary Data **4**)  Supplementary Data 4

Genes (19): DUSP2, GBP2, PGK1, DYNLRB1, MET, CDC25B, CD81, ACVR2B, SPAG5, OXR1, ZNF469, WDTC1, RPL22, TNFRSF4, LGALS1, ZC3H12C, GALNT2, MYL11, ZBTB4
Column: 41467_2021_22975_MOESM7_ESM.xlsx-4_Genesets_used-Unnamed_293
Caption: the core eTreg cell genes, including BATF, CCND2, CCR8, TNFRSF18, and VDR, (Supplementary Data **4**)  Supplementary Data 4

Genes (20): PPP1CB, SLC25A3, MYO10, TGFB1, GRAP, P2RX7, NT5E, WSB1, CBX5, ZNF662, PRKAG2, LDAF1, ANGPTL6, SPAG9, TMEM169, ADAM9, ZNF101, FAM43A, LIMK2, PPP1R15B
Column: 41467_2021_22975_MOESM7_ESM.xlsx-4_Genesets_used-Unnamed_294
Caption: the core eTreg cell genes, including BATF, CCND2, CCR8, TNFRSF18, and VDR, (Supplementary Data **4**)  Supplementary Data 4

Genes (20): TYMP, PTER, NF2, ITGA6, CCDC141, SLF2, ID3, P4HA1, XKRX, TDRD7, NBL1, AXL, SPCS2, GRK6, TMEM38B, N4BP2L1, ECE2, HEXA, ZNF80, SYNE3
Column: 41467_2021_22975_MOESM7_ESM.xlsx-4_Genesets_used-Unnamed_295
Caption: the core eTreg cell genes, including BATF, CCND2, CCR8, TNFRSF18, and VDR, (Supplementary Data **4**)  Supplementary Data 4

Genes (21): CYP2S1, LINS1, RBSN, BBS2, GANC, TUBA4A, PRDX5, NACA, GALM, YIPF1, PANX1, NETO2, GPR119, PYGM, BTG2, MS4A1, RGS10, MYO1C, LRRC61, SPCS3, PSEN2
Column: 41467_2021_22975_MOESM7_ESM.xlsx-4_Genesets_used-Unnamed_296
Caption: the core eTreg cell genes, including BATF, CCND2, CCR8, TNFRSF18, and VDR, (Supplementary Data **4**)  Supplementary Data 4

Genes (19): PIK3R5, METAP1, LENG8, LMAN1, NAMPT, ITFG1, TLE4, VAV2, PAPPA, NOB1, TOGARAM2, TRAF3, PLD3, RNF149, TICRR, ADORA2A, YIPF6, RRAD, SPDL1
Column: 41467_2021_22975_MOESM7_ESM.xlsx-4_Genesets_used-Unnamed_297
Caption: the core eTreg cell genes, including BATF, CCND2, CCR8, TNFRSF18, and VDR, (Supplementary Data **4**)  Supplementary Data 4

Genes (19): USP43, OXNAD1, NFE2L2, UNC119, GOLGA8B, SLC4A2, SQOR, COX7A2L, IL10, FGFR1, PRKAR1A, KLHL24, ZFP36, ZBED2, PAPPA2, MPZL3, TPD52L1, USP2, KLHL1
Column: 41467_2021_22975_MOESM7_ESM.xlsx-4_Genesets_used-Unnamed_298
Caption: the core eTreg cell genes, including BATF, CCND2, CCR8, TNFRSF18, and VDR, (Supplementary Data **4**)  Supplementary Data 4

Genes (20): DOK2, PARD3B, HOMEZ, NBPF8, APLP1, MYO1E, PLEC, SRD5A1, APBB1, CD109, ZBTB38, CRCP, LIPA, YIPF4, MAN1A2, ARL6, LMNA, CTNNAL1, ID2, HSPA1A
Column: 41467_2021_22975_MOESM7_ESM.xlsx-4_Genesets_used-Unnamed_299
Caption: the core eTreg cell genes, including BATF, CCND2, CCR8, TNFRSF18, and VDR, (Supplementary Data **4**)  Supplementary Data 4

Genes (18): SRI, ZC3H12C, S1PR2, CXCL16, MYO18A, IL4R, TCP11L2, PTPN5, CHD3, CRLF3, NT5E, PLA2G4C, PARD6B, SEC61A2, IL17RB, CD74, NEDD9, ICA1
Column: 41467_2021_22975_MOESM7_ESM.xlsx-4_Genesets_used-Unnamed_300
Caption: the core eTreg cell genes, including BATF, CCND2, CCR8, TNFRSF18, and VDR, (Supplementary Data **4**)  Supplementary Data 4

Genes (17): ZG16B, STAP1, NF1, C21orf91, DRAXIN, ADAM19, PCF11, RPL21, RGS10, FANCL, PARP10, LRRFIP2, TWSG1, PLXNC1, ENTPD6, G3BP1, ACTR10
Column: 41467_2021_22975_MOESM7_ESM.xlsx-4_Genesets_used-Unnamed_301
Caption: the core eTreg cell genes, including BATF, CCND2, CCR8, TNFRSF18, and VDR, (Supplementary Data **4**)  Supplementary Data 4

Genes (20): LY75-CD302, ABRAXAS1, LEPROT, ZNF81, CAMK4, STARD3NL, RPL39L, TMEM45B, HBA2, MFGE8, NFIB, CDK5R1, RUFY4, LOC107987457, IL23R, ZMAT3, TRIM16, PCDH8, AKTIP, MTBP
Column: 41467_2021_22975_MOESM7_ESM.xlsx-4_Genesets_used-Unnamed_302
Caption: the core eTreg cell genes, including BATF, CCND2, CCR8, TNFRSF18, and VDR, (Supplementary Data **4**)  Supplementary Data 4

Genes (15): CRTAM, PCDHAC1, ZKSCAN4, ACSBG1, NFKBIA, ST6GAL1, STPG1, DNAJB4, SLC39A3, TIMM17A, MAN2A2, IL12RB1, ADAM10, ZMYND8, TCF7
Column: 41467_2021_22975_MOESM7_ESM.xlsx-4_Genesets_used-Unnamed_303
Caption: the core eTreg cell genes, including BATF, CCND2, CCR8, TNFRSF18, and VDR, (Supplementary Data **4**)  Supplementary Data 4

Genes (17): USP53, ZNF280C, SRPK1, IQGAP1, CARHSP1, TRIM2, ATG4C, PCBP2, NXPE2, ATF3, PTPN22, RTRAF, NFKBID, PCNX3, STT3A, FAM174B, THY1
Column: 41467_2021_22975_MOESM7_ESM.xlsx-4_Genesets_used-Unnamed_304
Caption: the core eTreg cell genes, including BATF, CCND2, CCR8, TNFRSF18, and VDR, (Supplementary Data **4**)  Supplementary Data 4

Genes (19): ZNF280D, NID1, KANSL1L, FAH, SKAP2, LPAR6, CCDC158, SIAH1, ADAM12, APH1B, MS4A7, CDC20, ELP3, IER5, CD80, DUSP6, EZR, PDE7B, STT3B
Column: 41467_2021_22975_MOESM7_ESM.xlsx-4_Genesets_used-Unnamed_305
Caption: the core eTreg cell genes, including BATF, CCND2, CCR8, TNFRSF18, and VDR, (Supplementary Data **4**)  Supplementary Data 4

Genes (15): TSR2, ZNF282, STXBP5, NUF2, C12orf43, FGD3, TAGLN2, LPP, NIPAL3, REL, SGSH, KLF10, WHRN, TACC2, PDE8B
Column: 41467_2021_22975_MOESM7_ESM.xlsx-4_Genesets_used-Unnamed_306
Caption: the core eTreg cell genes, including BATF, CCND2, CCR8, TNFRSF18, and VDR, (Supplementary Data **4**)  Supplementary Data 4

Genes (17): PMCH, PCIF1, ZNF334, LRP4, LAP3, NEU3, PARP11, PMAIP1, FZD5, ARMCX1, SUCLA2, TMSB10, SLC17A5, NIPAL4, ATP6AP2, ZNF616, TNFRSF18
Column: 41467_2021_22975_MOESM7_ESM.xlsx-4_Genesets_used-Unnamed_307
Caption: the core eTreg cell genes, including BATF, CCND2, CCR8, TNFRSF18, and VDR, (Supplementary Data **4**)  Supplementary Data 4

Genes (19): PRKD2, ZWINT, OSBPL6, NR4A3, UBA7, APBB1, STAT3, LRP8, BTG3, ICOS, LDLRAP1, SYNGR2, PLK4, DAP, KCNA3, SLC6A14, PATL2, PFKFB2, RHOC
Column: 41467_2021_22975_MOESM7_ESM.xlsx-4_Genesets_used-Unnamed_308
Caption: the core eTreg cell genes, including BATF, CCND2, CCR8, TNFRSF18, and VDR, (Supplementary Data **4**)  Supplementary Data 4

Genes (15): TCEAL9, ITM2C, CTBP2, DOCK10, PHLDA3, RYBP, NRXN1, SACK1D, SPDYA, ARL4C, ITGAM, ARL6IP1, LRRC42, SSH3, TAF5L
Column: 41467_2021_22975_MOESM7_ESM.xlsx-4_Genesets_used-Unnamed_309
Caption: the core eTreg cell genes, including BATF, CCND2, CCR8, TNFRSF18, and VDR, (Supplementary Data **4**)  Supplementary Data 4

Genes (18): PLB1, ARAP3, RALGDS, TSPAN13, TALDO1, HM13, FLII, OTULINL, GPR25, PIK3R3, WDR4, IRAK1BP1, CBX6, GATA3, NUDT11, STK32C, CNDP1, LRRFIP1
Column: 41467_2021_22975_MOESM7_ESM.xlsx-4_Genesets_used-Unnamed_310
Caption: the core eTreg cell genes, including BATF, CCND2, CCR8, TNFRSF18, and VDR, (Supplementary Data **4**)  Supplementary Data 4

Genes (13): GTF3C6, NCAPG2, CCR1, PLPP2, CPVL, SCML4, POU2AF1, CREB3L2, NUP58, ZMYM4, LTA, KBTBD3, TBC1D7
Column: 41467_2021_22975_MOESM7_ESM.xlsx-4_Genesets_used-Unnamed_311
Caption: the core eTreg cell genes, including BATF, CCND2, CCR8, TNFRSF18, and VDR, (Supplementary Data **4**)  Supplementary Data 4

Genes (17): PLSCR4, MATK, KIF1B, IKZF4, TRPS1, BTG4, CD109, LXN, TCTN3, OPRK1, NAT14, ZDHHC2, LY6E, SGMS2, LFNG, NKRF, ZCCHC7
Column: 41467_2021_22975_MOESM7_ESM.xlsx-4_Genesets_used-Unnamed_312
Caption: the core eTreg cell genes, including BATF, CCND2, CCR8, TNFRSF18, and VDR, (Supplementary Data **4**)  Supplementary Data 4

Genes (17): PPBP, LYPLA1, NT5C3B, ANXA4, C2CD2, NSMAF, WDR46, RENBP, NPC2, TESC, SPRY1, DIS3L, PLXDC2, LTO1, CD200, HPGD, ARPC1A
Column: 41467_2021_22975_MOESM7_ESM.xlsx-4_Genesets_used-Unnamed_313
Caption: the core eTreg cell genes, including BATF, CCND2, CCR8, TNFRSF18, and VDR, (Supplementary Data **4**)  Supplementary Data 4

Genes (18): RUNX3, ARRDC4, DYNC1I2, RACGAP1, POLH, ORC5, IRF5, IL10RA, MORF4L2, LYPLA2, ISG15, VPS41, CAMKV, NSUN6, TIMM9, JUND, TFDP1, THEMIS2
Column: 41467_2021_22975_MOESM7_ESM.xlsx-4_Genesets_used-Unnamed_314
Caption: the core eTreg cell genes, including BATF, CCND2, CCR8, TNFRSF18, and VDR, (Supplementary Data **4**)  Supplementary Data 4

Genes (17): F2RL2, RBM41, LIMA1, CRYBG3, MATN1, LTB, ACTA2, UBE2D1, OTUD4, HCCS, LYRM4, E2F1, ZG16B, TJP2, MRNIP, ROMO1, POLR3B
Column: 41467_2021_22975_MOESM7_ESM.xlsx-4_Genesets_used-Unnamed_315
Caption: the core eTreg cell genes, including BATF, CCND2, CCR8, TNFRSF18, and VDR, (Supplementary Data **4**)  Supplementary Data 4

Genes (15): SERINC5, HAPLN3, MAF, ELOF1, CSF2, MXD4, EGR3, RAD9A, POPDC2, SCRN3, GALK2, XXYLT1, TK1, OTULIN, RBL2
Column: 41467_2021_22975_MOESM7_ESM.xlsx-4_Genesets_used-Unnamed_316
Caption: the core eTreg cell genes, including BATF, CCND2, CCR8, TNFRSF18, and VDR, (Supplementary Data **4**)  Supplementary Data 4

Genes (16): NSUN5, BMAL1, PAH, SLC5A3, LPCAT2, DDX3Y, TMED10, FYCO1, MAFG, CKS2, WDR75, RIN2, ZNF649, KDM7A, IFIT2, TMEM200A
Column: 41467_2021_22975_MOESM7_ESM.xlsx-4_Genesets_used-Unnamed_317
Caption: the core eTreg cell genes, including BATF, CCND2, CCR8, TNFRSF18, and VDR, (Supplementary Data **4**)  Supplementary Data 4

Genes (17): AXL, RAB5C, LY96, ATP5IF1, PALMD, SDCBP2, CAPNS2, KCNK5, CENPI, TSPAN5, GPI, ELOVL5, POU3F1, DEDD, MAK16, GBP2, TMED7
Column: 41467_2021_22975_MOESM7_ESM.xlsx-4_Genesets_used-Unnamed_318
Caption: the core eTreg cell genes, including BATF, CCND2, CCR8, TNFRSF18, and VDR, (Supplementary Data **4**)  Supplementary Data 4

Genes (13): ADGRG3, MAN1A1, POU3F3, TOR1AIP2, TMEM135, PMF1-BGLAP, BMAL1, POLR3GL, PSEN1, GEM, FABP5, PCDH9, RPS27L
Column: 41467_2021_22975_MOESM7_ESM.xlsx-4_Genesets_used-Unnamed_319
Caption: the core eTreg cell genes, including BATF, CCND2, CCR8, TNFRSF18, and VDR, (Supplementary Data **4**)  Supplementary Data 4

Genes (16): MAP1A, EPHX2, RPL4, LMO4, NR3C2, RAB4A, SPRED2, NFIL3, FKBP5, DNAJC28, SEC11C, NAGK, POU3F4, TMEM237, CTSB, PDCD4
Column: 41467_2021_22975_MOESM7_ESM.xlsx-4_Genesets_used-Unnamed_320
Caption: the core eTreg cell genes, including BATF, CCND2, CCR8, TNFRSF18, and VDR, (Supplementary Data **4**)  Supplementary Data 4

Genes (18): APOBEC3G, MAP4, DNAJB4, PDE1A, PPIL2, MCCC2, TMED7-TICAM2, CNOT6L, MS4A6A, TOMM40L, RNF181, ST6GALNAC1, AMD1, NEU1, LONRF1, PRC1, LETM2, NSMF
Column: 41467_2021_22975_MOESM7_ESM.xlsx-4_Genesets_used-Unnamed_321
Caption: the core eTreg cell genes, including BATF, CCND2, CCR8, TNFRSF18, and VDR, (Supplementary Data **4**)  Supplementary Data 4

Genes (17): MTMR7, TRMT112, PAQR4, TMEM154, ALDH1A1, TASOR2, RPS26, PPP1R13L, GLIPR1, TPX2, MANEA, CEBPA, EPN2, MAPKAPK3, PDE4C, SIRT1, CD28
Column: 41467_2021_22975_MOESM7_ESM.xlsx-4_Genesets_used-Unnamed_322
Caption: the core eTreg cell genes, including BATF, CCND2, CCR8, TNFRSF18, and VDR, (Supplementary Data **4**)  Supplementary Data 4

Genes (16): HSPD1, DYNLL1, PDGFA, MAPRE1, CYBB, MYBL1, BIK, STIM2, AP3M1, ASAH1, HMBOX1, PRMT7, COX7B, ANXA2, NOD2, TRAIP
Column: 41467_2021_22975_MOESM7_ESM.xlsx-4_Genesets_used-Unnamed_323
Caption: the core eTreg cell genes, including BATF, CCND2, CCR8, TNFRSF18, and VDR, (Supplementary Data **4**)  Supplementary Data 4

Genes (16): TRIM69, LYN, IFI27, PRND, PRODH, SLC12A7, TLK1, CCRL2, PELO, CSGALNACT1, ID2, SFT2D1, TSPYL4, HDX, CWC25, PSAT1
Column: 41467_2021_22975_MOESM7_ESM.xlsx-4_Genesets_used-Unnamed_324
Caption: the core eTreg cell genes, including BATF, CCND2, CCR8, TNFRSF18, and VDR, (Supplementary Data **4**)  Supplementary Data 4

Genes (16): BCL7B, LARGE1, NIF3L1, RBKS, UBE2N, MARVELD2, STX6, TRIM69, PEX13, CENPF, DDX21, PRDX1, JMJD7, GNA13, MAT2A, SCARB1
Column: 41467_2021_22975_MOESM7_ESM.xlsx-4_Genesets_used-Unnamed_325
Caption: the core eTreg cell genes, including BATF, CCND2, CCR8, TNFRSF18, and VDR, (Supplementary Data **4**)  Supplementary Data 4

Genes (16): TTC7B, TRIP6, CGAS, PTPN5, SLC5A3, ZWINT, MB21D2, PSTK, MAGEH1, HSPA1L, RLN3, HSP90AA1, PRR5, DCLRE1A, PPP1R3F, PHLDA1
Column: 41467_2021_22975_MOESM7_ESM.xlsx-4_Genesets_used-Unnamed_326
Caption: the core eTreg cell genes, including BATF, CCND2, CCR8, TNFRSF18, and VDR, (Supplementary Data **4**)  Supplementary Data 4

Genes (18): IER2, ABTB2, VAMP5, HSPB1, PHLDB2, SMIM3, PRSS8, IFI44, HLA-DPB1, USP30, VDR, HOPX, COMMD8, PBX3, CADM1, MCL1, CYTH1, EIPR1
Column: 41467_2021_22975_MOESM7_ESM.xlsx-4_Genesets_used-Unnamed_327
Caption: the core eTreg cell genes, including BATF, CCND2, CCR8, TNFRSF18, and VDR, (Supplementary Data **4**)  Supplementary Data 4

Genes (15): MCUR1, MCM5, PIEZO2, PSMA3, HTRA1, CERS4, SLC66A1, THADA, PTCD2, GPR31, PGM2, LDLR, TST, RHBG, EVC2
Column: 41467_2021_22975_MOESM7_ESM.xlsx-4_Genesets_used-Unnamed_328
Caption: the core eTreg cell genes, including BATF, CCND2, CCR8, TNFRSF18, and VDR, (Supplementary Data **4**)  Supplementary Data 4

Genes (16): PTPN14, TRPS1, HDAC7, PIF1, WDR75, LAMP2, MYOM2, EEPD1, EIF3E, FCGR3A, TTK, HIF1A, MDFIC, SPRED1, SLCO4A1, LSM10
Column: 41467_2021_22975_MOESM7_ESM.xlsx-4_Genesets_used-Unnamed_329
Caption: the core eTreg cell genes, including BATF, CCND2, CCR8, TNFRSF18, and VDR, (Supplementary Data **4**)  Supplementary Data 4

Genes (15): SPINT1, PTPRF, PHLDA3, PDLIM7, SNX2, SH3RF2, IL18, CIMAP3, USP3, MDM2, MKNK1, TUBA1B, ACTL6A, PABPC1, MRNIP
Column: 41467_2021_22975_MOESM7_ESM.xlsx-4_Genesets_used-Unnamed_330
Caption: the core eTreg cell genes, including BATF, CCND2, CCR8, TNFRSF18, and VDR, (Supplementary Data **4**)  Supplementary Data 4

Genes (15): DTX1, PVR, TRIM25, DNAI2, TUBA3C, CREB3L2, MED12L, DSTN, CYSLTR2, PIK3C2A, ADORA2A, CYBRD1, CD38, NFAT5, DNAJA4
Column: 41467_2021_22975_MOESM7_ESM.xlsx-4_Genesets_used-Unnamed_331
Caption: the core eTreg cell genes, including BATF, CCND2, CCR8, TNFRSF18, and VDR, (Supplementary Data **4**)  Supplementary Data 4

Genes (16): AGER, MCL1, SLC38A2, R3HDM4, MEMO1, NDUFB3, CYP11A1, DCUN1D2, ARHGAP21, PIK3C3, NSMAF, PLEKHA7, FAM111B, TXN, DIRAS3, ZKSCAN3
Column: 41467_2021_22975_MOESM7_ESM.xlsx-4_Genesets_used-Unnamed_332
Caption: the core eTreg cell genes, including BATF, CCND2, CCR8, TNFRSF18, and VDR, (Supplementary Data **4**)  Supplementary Data 4

Paper: PMC8113485 (part 19 of 23)
